Paper: PMC7582264
Source: Rummagene, which extracts columns of genes from supplementary tables. Genes are given as human symbols even where the study used another organism, and not in the table's order.

Column: ijms-21-07178.nxml--Gene_Symbol
Caption: kinases JAK1 and JAK2, as well as the transcription factors STAT1 and IRF1 [7] (**Table 1**)  Genes and probesets belonging to the IFN-γ signatureIFNGIFNGR1IFNGR2IRF1JAK1JAK2STAT1
Genes (7): IFNG IFNGR1 IFNGR2 IRF1 JAK1 JAK2 STAT1
